Paper: PMC6245734
Gene lists read by software from the paper's tables and supplementary files (Rummagene). Names were converted to human gene symbols, whatever the organism studied; row order is not kept.

Column: elife-39209-fig3-data1.xlsx-Sheet1-well
Caption: than EntAcro1 abundances albeit only marginally so (planned contrasts, z = −2.56, p=0.045)(Figure 3A; **Figure 3—source data 1**)  QPCR data for the absolute quantification of EntAcro strains in fungus-growing ants.From left to right: the names of samples and ant species, and the sampling characteristics and qPCR Ct values generated
Genes (29): PLEKHM1 ATP5PF ARHGEF15 F9 UBA7 F7 MSH5 NDUFA2 F8 C6 ACKR2 F2 F3 GPANK1 BAG6 C7 C5 C3 C6orf47 DIO2 SEMA4D CLIC1 CENPX PRB3 C4A F5 CD80 TWF1 DIO3
